Paper: PMC7682089
Gene lists read by software from the paper's tables and supplementary files (Rummagene). Names were converted to human gene symbols, whatever the organism studied; row order is not kept.

Column: 12870_2020_Article_2661.nxml--Clusters
Caption: all of them were related to more than one trait (Fig. 3a-d and Table **5**)  Characterization of QTL clusters for kernel traits in this studyC1C2C3C4C5C6C7
Genes (6): C3, C6, C2, C7, C5, C4A
